Paper: PMC4373821
Gene lists read by software from the paper's tables and supplementary files (Rummagene). Names were converted to human gene symbols, whatever the organism studied; row order is not kept.

Column: pone.0117581.s002.doc-0-Gene
Caption: are used as CEC markers, however, they are also expressed in other cell types[19–21] (**S1 Table**)  The expression levels of known CEC markers in the RNA-seq data and the FANTOM5 database.(DOC)  Click here for additional data file
Genes (5): CD200 COL8A2 CYYR1 GPC4 SLC4A11

Column: pone.0117581.pdf-1-ACTB
Genes (12): CLRN1 CNTN3 CNTN6 GLP1R GRIP1 HTR1D NSF PCDHB7 PKD1 PPIP5K1 SCNN1D ZP4
